Paper: PMC13725574
Gene lists read by software from the paper's tables and supplementary files (Rummagene). Names were converted to human gene symbols, whatever the organism studied; row order is not kept.

Column: ANIE-65-e2483808-s001.docx-2-Atom; ANIE-65-e2483808-s001.docx-5-B
Genes (5): C2 C3 C4A C5 C6

Column: ANIE-65-e2483808-s001.docx-2-Atom_1; ANIE-65-e2483808-s001.docx-3-Atom_1; ANIE-65-e2483808-s001.docx-5-C
Genes (6): C2 C3 C4A C5 C6 C7
